Source: Rummagene, which extracts columns of genes from supplementary tables. Genes are given as human symbols even where the study used another organism, and not in the table's order.

Genes (51): ADAM12, ADAMTS3, ADAMTS4, ADAMTS9, ADGRE3, AQP9, CCL3, CCN4, CD300E, COL15A1, COL5A3, CSF3, CXCL1, CXCL2, CXCL8, CXCR1, FCAR, FPR1, FPR2, G0S2, GFPT2, GPR84, HAS1, HIF1A, IL11, IL1B, IL1R1, IL24, LILRA5, LIPN, MEDAG, MEFV, MMP19, NID2, OSM, PAPPA, PI15, PROK2, PTGS2, PXDN, RGS16, SELE, SIGLEC5, SLC2A3, SNAI2, SOCS3, SOD2, SPARC, TFPI2, TNFAIP3, TREM1
Column: 12943_2019_972_MOESM5_ESM.docx-0-Gene_symbol
Caption: A list of 10**5**  Table S1. The genes with highest co-expression correlation with IL-6 in TCGA gastric cancer dataset. (DOCX 24 kb)

Genes (48): ADAMTS5, ADGRG3, BCL2A1, CCDC71L, CCN1, CD200, CD93, CHSY3, CLEC4D, CMTM2, COL12A1, COL3A1, COL4A1, COL5A2, COL6A1, CP, CSF2, CTSL, CXCL6, CYP26B1, DCLK3, DOC2B, DYSF, ERFE, GAS1, GLT1D1, HAS2, HCAR3, LBP, LIF, LILRB3, LOX, NLRP12, NLRP3, NNMT, P4HA3, PDE4B, PDPN, PLAU, PRR16, PTX3, RASD1, RASGRP4, SLC11A1, SNAI1, THBS1, TMEM45A, UCN2
Column: 12943_2019_972_MOESM5_ESM.docx-0-Gene_symbol_1
Caption: A list of 10**5**  Table S1. The genes with highest co-expression correlation with IL-6 in TCGA gastric cancer dataset. (DOCX 24 kb)

Paper: PMC6441211
